Gene lists read by software from the paper's tables and supplementary files (Rummagene). Names were converted to human gene symbols, whatever the organism studied; row order is not kept.

Genes (200): TNFSF15, SCGB1A1, EDNRB, PDE8B, CETP, VIPR2, FAM13A, THSD4, MTHFR, ZNF483, LDLR, SLAMF6, SH2B3, GNAS, ASIP, CTNNA2, ZMIZ1, TOMM40, IGFBP4, TF, DNAAF10, BACH1, APOE, HLA-DQB2, B4GALT1, RGS14, MEIS1, RREB1, CDKN2A, IRF8, B3GNT3, CYP2C19, PNPO, SAA1, SPRED2, PTHLH, CYP2A6, SERPINE1, PRRX1, CPLANE2, TNF, COBLL1, SLK, PCSK6, NEGR1, RSPO1, CACNA1C, PMEL, INPP5B, FCGR2B, CSF1, HACE1, TMEM154, MYNN, HDAC9, CR1, CDKN2B, ADH1B, HAPLN1, CTLA4, FGFR2, TMEM79, AGXT2, RHBDL2, BLK, PARD3B, CPN1, IL33R, CAMK1G, SCN10A, HLA-A, JAG1, EOMES, SCN11A, ALDH2, VEGFA, CDK6, MUC1, BCO2, CSNK2A2, FSHR, ABCA1, LPA, FGF21, CCR1, GTF2I, ANK3, BTNL2, GHR, SLC45A3, FTO, WNT4, TERT, CA1, COL8A2, ALPL, SLC13A3, EDEM3, MICA, CALU, HS6ST3, ACKR1, IRS1, CFH, FAM234A, SLC2A9, DOCK7, HERC2, KCNQ1, MPPED2, PRSS1, HLA-C, BCL11A, TRIM33, MAPK3, LRRK2, IRF6, RPL6, TNFRSF18, LPL, GNMT, NPLOC4, SIRPA, TLR10, MYH6, BUD13, STX6, MCF2L, APOA5, PRMT6, CARD10, XKR4, GCKR, PLD2, IRF4, TARDBP, PRDM16, PLCL2, TRA, IL23R, MUC5B, CCNL1, FUT8, LRRC34, RASIP1, WDR11, RSPO3, ZKSCAN5, SMOC1, HORMAD2, PYROXD2, CACNB2, HLA-DQA1, F5, TMEM161B, F7, LYRM9, ABO, MYC, HEATR3, G6PC2, TGM3, IL2RA, DDX54, BAZ2B, HLA-DRB1, TMEM229B, HLA-DPB1, ARAP1, NAT8, AHR, RBFOX1, GCK, TP63, IL13, PIP4K2A, EXOC1, ZNF827, RNASEL, IL6R, ATP2B1, FADS1, ACTN1, ZHX2, MTNR1B, HLA-DQB1, CRP, MACROD2, IL12B, MEX3C, CCDC27, ZPR1, CELSR2, RCL1, IGFBP3, TMPRSS6, ACE, NOTCH4, CASR, HLA-DRB5
Column: oncotarget-08-85136-s003.xls-Sheet1-Unnamed_2
Caption: genes from our previous work [12], which merges GWAS cataolg and OMIM disease genes (**Supplementary Dataset 1**)

Genes (213): PEX10, GCKR, HFE, TRAF3IP2, TNFSF13, HLA-DRB1, LRRN2, OPN1SW, WNT16, SYNGR1, ITIH3, CHUK, SEC16B, MEF2C, NBPF3, ECSCR, HBS1L, ABCA8, APOC1, CRP, BTBD9, G6PD, IKZF2, CFHR4, ICOS, PLA2R1, DIP2C, TENM4, MPPED2, LIN28B, PRSS2, CABIN1, AHNAK, PRR15L, CCL4L2, CLPTM1L, CFHR3, ANKRD55, RAB4B, MTNR1B, EDNRA, CETP, DGKD, CDC7, HAP1, WT1, HLA-C, LRRTM4, TBL2, PITX2, EXO1, PTPN2, MUC5AC, KLK3, NOS2, IRS1, MADD, HGS, CYP2C9, PHACTR1, PDYN, CFHR1, EDN3, UGT1A1, GSDMA, FNDC4, CYP2C18, SELP, DCDC1, ACHE, AFF3, HMGCR, FOXA2, FADS1, NFKBIL1, CXCL12, BYSL, PDE4D, POU5F1B, CLDN14, BCAS2, HLA-DQA1, CBS, ADH5, HPS5, NEDD4, PLA2G7, FAM13A, CFB, CCR3, RGS1, NOS1AP, CAPZB, TERT, F5, GTF2IRD1, RSPO3, CASP8, FGFR2, COL4A1, TPCN1, APOE, EIF2AK3, ZPR1, CA2, ACTRT3, SHROOM3, SNIP1, ACYP2, HLA-DRA, CHRNG, DKK2, CHRNA5, TG, MTR, DAB2, FCGR2A, P2RY11, MAPT, EPHA2, ARHGEF3, MTHFD2L, TSPAN2, CD40, EGR2, SLC34A1, MRPL14, GABBR2, TYR, SELENOS, DGKA, STAT4, GHRH, TNFRSF4, LRP1, SULT2A1, TLR1, TBC1D1, NAT2, POU2AF1, CCDC88B, EDIL3, RAB32, XIRP1, PTGER4, HLA-DQB1, BTNL2, EDEM2, PTGDR, DHRS1, AP3D1, GATA3, PSMD3, TNFRSF13B, RFT1, GRB14, COBLL1, RNF146, CAMK2D, IL33R, H6PD, IZUMO1, CLMN, HDAC4, CAV1, HKDC1, HNF1A, FEN1, SNTB1, TACC3, PAX7, KLKB1, SLC9A4, NOTCH4, EXOC2, HBE1, ADH7, RGS22, MTMR3, ADCY5, FOXE1, ZZZ3, RAD50, AGMO, APOB, LY86, ABO, CHMP4C, IRF5, TLE3, SSR1, LMAN1L, HLA-A, FADS2, ATP10D, LRRC32, STN1, ALDH2, CD46, SH2B3, COL11A2, IL18, CCDC63, IRF4, WNT4, TNS3, COL4A3, CDKN2B, GJA1, MAMSTR, FTO, CUX2, SLC24A4
Column: oncotarget-08-85136-s003.xls-Sheet1-Unnamed_3
Caption: genes from our previous work [12], which merges GWAS cataolg and OMIM disease genes (**Supplementary Dataset 1**)

Genes (226): SPTBN1, TCF7L2, ALB, BCHE, IL18R1, PCSK7, HLA-C, EPGN, TMEM232, ZNF703, FABP5, CPXCR1, HDAC9, IPCEF1, CACNB2, BUD13, TOX3, SRSF2, FADS1, SHC1, CFHR1, WFS1, LTBP1, TMEM68, C2, ADCY2, MPDU1, DENND2C, HMGA2, TERT, IFNL3, ZBTB40, LPXN, BARD1, ADAMTS13, WDR48, TSEN34, CSNK1A1, SLC12A9, TNFRSF9, LTA, PTPRD, TFAP2B, GTF2H1, SOX17, KLF3, GATA6, FUT6, LIPC, SLC8B1, CYLD, CIDEB, RTEL1, KYAT3, GRIK1, PLEKHG1, TRAF1, YAP1, TMEM129, TGFBR3, CDK5RAP3, ATM, TRIML1, LRRC47, ITGA9, PFN3, ANO6, XBP1, ZNF385B, HLA-B, EGLN2, SMG6, ATF7IP, GNL2, MYL2, CA3, SLCO1B3, TENT4A, IL7R, CCT3, ATF6B, CDH13, CPS1, CCN4, WDR1, DMRT1, HELQ, NOTCH4, PTPRB, HBB, DPYD, GNAT2, PSORS1C1, UBE2A, APOA5, RASAL2, TTC3, ACHE, ZPBP2, FAM114A1, PCSK1, F11, HBE1, HLA-DRA, CFAP251, HNF1A, GATA2, ALMS1, ABCB11, FAM167A, HLA-DRB1, TKTL1, PADI6, CELSR2, DDX1, RSRC1, FUT1, ZEB2, EPDR1, ZFPM2, MICB, ADH4, LPA, ALPL, MS4A4E, MMEL1, PINX1, IRF4, ACADL, NRG1, MOBP, DAB2IP, SUSD2, UACA, BMF, TMEM38B, ZFHX3, FNDC3B, LIF, IL1R1, NR3C2, LMO7, MYNN, CCR6, OCA2, KCNK4, SORCS2, NUP205, CASR, LPL, G6PC2, FCER1A, HSD17B8, ATXN2, CDK2, CENPW, CYP2C9, FADS2, TOMM20, WDR36, HERC2, LDLR, THADA, GSDMB, ASRGL1, EDC3, TAB1, HPN, SELP, REL, IRS1, PRLHR, CFHR5, TRANK1, IL2, ZBTB10, PSPH, PAPSS1, C3, GCKR, LY75, STAT6, ADCY3, TRPC4AP, CCND3, FUT2, CHRNA3, CLDN2, TMEM50A, ADO, GATM, RSPO3, NECTIN2, DOT1L, ARHGAP24, PRRC2A, TEX12, MEF2D, STING1, ERLIN1, ATP2B1, MSMB, FNDC4, UBE2L3, ACAD11, FADS3, SH2B3, TOLLIP, SUPV3L1, ARID5B, FGFRL1, ZNF512, AGBL1, DGKB, MYB, DNMT1, IRF1, TNRC6B, CFHR3, RREB1, PRSS56, STAT4, GBA1, CSF3, KITLG, MYC
Column: oncotarget-08-85136-s003.xls-Sheet1-Unnamed_4
Caption: genes from our previous work [12], which merges GWAS cataolg and OMIM disease genes (**Supplementary Dataset 1**)

Genes (215): TBX3, OBP2B, TRPM6, LYPLAL1, LEPR, ZPR1, HLA-DQB2, LRP12, CUBN, GRB14, LRRC20, ADH5, ADH6, KLK2, CFHR4, SCN1B, MAPT, TGS1, ALDH5A1, PDGFC, OASL, TBL1XR1, FAF1, HNF1A, PMP2, IL36R, DCSTAMP, MBIP, ITGA4, GGT5, TMCO1, IL18, MYRF, RCC2, FUT2, MAD1L1, EPHA10, IRF4, FGG, MFAP2, ZNF600, NAXE, KCNT2, COPZ2, SFRP4, ALDH2, HLA-DQB1, C3, CD300LF, HLA-DRA, SRD5A2, MCCD1, SRGN, HLA-DRB5, UNCX, ATXN2, CA13, MTMR3, GORASP1, BTNL2, GPLD1, REL, CD46, HLA-C, CYP4F2, TANK, ATF7IP, TFF1, APIP, GPN1, FADS2, TRAF1, CACNA1D, EPHA3, ALDH1L1, DUSP11, TLK1, GREB1, CDKN1A, ITIH3, HBD, IRF5, GATA3, ESR1, MFSD11, JMJD1C, MGAT3, ITPR2, EOMES, ANXA9, SGPP1, TMEM18, F12, ZNF365, TMPRSS6, INHBA, CTAGE1, EFR3B, MDM4, TNFRSF6B, MAN2A1, MSMB, APOC1, SLC25A46, SPPL2C, PSORS1C1, MBOAT7, HBB, CYP2A6, CYP1A2, DHX15, DSP, IKZF3, EVX1, POU1F1, ST6GAL1, GRIA1, CDKN2A, CPS1, LDHA, TYR, PSRC1, CDKAL1, PPP2R2C, AUTS2, SOX5, TNXB, ZBTB40, MICB, LTB, MECP2, SRR, NUBP2, CIMAP1A, SH2B3, TNFAIP3, AVP, TRIP6, LRRC34, IL33R, ARHGAP42, HBE1, HNF4G, MMUT, ANP32A, PDZK1, RAB5B, MICA, BTN1A1, CHSY1, CDC5L, CYP2C8, PPP1R11, APOC3, PKN2, HFE, MC1R, IL21, DNAJC27, ITGB6, TCF7L2, GRIN2A, TLR6, HHEX, SLC24A4, GSDMB, ADIPOQ, GCK, SLA, TRB, FOXF1, MX2, ADK, CEP104, DICER1, SHOX2, ABO, LIPC, ADCY4, HLA-DQA1, PROCR, OAS1, SLBP, RING1, FEN1, HBS1L, MSRA, CCHCR1, STAT4, SYNPO2L, IL23R, MORC4, SMARCA4, ITIH4, PIK3CG, IL27, MSH5, MACO1, KLRC4, MIX23, SF3A2, HLA-B, MKX, POT1, ATOH7, WDR1, PRDX5, MAP2K5, AMPD1, STAT6, VTI1A, HPD, IQCF5, GCFC2, TGIF2LX
Column: oncotarget-08-85136-s003.xls-Sheet1-Unnamed_5
Caption: genes from our previous work [12], which merges GWAS cataolg and OMIM disease genes (**Supplementary Dataset 1**)

Genes (212): CEPT1, INMT, ITPR3, DEPDC5, PROP1, APOE, COBLL1, DCDC1, CHD9, NAB2, HLA-B, WLS, NRTN, ESR1, BCAM, CPS1, PPP2R2A, SERPINF2, LAMA2, CR1L, AIF1, CAMK2B, HLA-DRB1, CACNA1I, IZUMO1, GPLD1, OAS2, FBXO7, EHF, DFFB, FADS3, SRRT, DPP4, ALCAM, RIPPLY1, TSLP, UNC13A, PNPLA3, IL18RAP, EPAS1, CNTN4, SGF29, CDSN, TTC21A, KCNU1, IGFALS, TAFA5, ARG1, SYNE2, HBG2, MYB, NELFE, HBD, PEPD, CARS1, KLF3, RPN1, RXRG, FGFR3, SPRY4, SAP30L, IL10RB, TSR1, HLA-DQB1, POU5F1, FADS1, SNCA, SLC15A1, ADH1A, OBP2A, WNT2, LHFPL6, LYPLAL1, HELQ, VPS26A, PIK3C2A, ZMAT4, NT5C2, SORT1, SLCO1B1, EGLN2, STN1, KCNE2, PLCE1, CYP2C19, LTB4R, CA11, MLANA, CRHR1, IL5, PIK3C2B, FAM3C, SUPT3H, CDKN2B, ERAP1, ITIH4, ACOXL, HIF1AN, RBBP8, HNF1B, HDAC9, KIF21B, BLTP3A, RHOU, HERC2, KCNV2, MAF, HLA-DPA1, CCDC170, DNALI1, CYP2C9, HLA-DQA1, TNPO3, VPS13C, ABRAXAS1, AS3MT, MYH7B, BRAP, ZPBP2, PBLD, NKX2-1, LCORL, IL12RB2, CDKAL1, PSORS1C1, DPY30, BAD, TERT, GBX2, TREM2, COL11A2, GSDMA, HBS1L, SPRY2, LDHC, RBMS1, TCN1, EIF2AK4, ROS1, SKOR1, POMC, SUOX, KCNMB2, FEN1, MINDY1, SCAMP5, LPL, SERPINA11, JMJD6, ABO, IRF4, NME7, LYN, MYL2, HLA-DRA, SIRPB2, POU3F2, LIPC, RIPK2, LSP1, SLC45A2, PTPRN2, SLC7A9, GCKR, NAT8, MC1R, GRN, AKR1C4, HLA-C, MPP1, SCARB1, NOX4, FABP4, ALDH2, TRPM8, EDNRA, C1QTNF6, AMPD3, CYP1A1, LIPH, UGT1A8, HLA-A, CPT1A, TGFB2, SNRPA1, ZNF827, BET1L, HNF1A, DLC1, LPA, TPRKB, FAM3B, ULBP3, NRAS, MTNR1B, SMG6, ASIP, DDX6, APOA5, HLA-DOB, CEBPE, CYP2D6, CAV1, PRRC2A, OPTN, APOA1, TRA2B, VCL, SETBP1, CHRNA3, SLC44A4, IFIH1
Column: oncotarget-08-85136-s003.xls-Sheet1-Unnamed_6
Caption: genes from our previous work [12], which merges GWAS cataolg and OMIM disease genes (**Supplementary Dataset 1**)

Genes (219): FUT6, WDR36, PCSK9, PPCDC, RIC8A, CDCA8, APCS, RXRB, SRBD1, GSDMC, HBS1L, DENND2D, CSRNP1, ANGPTL1, HLA-DPB1, PAX1, CSK, FABP12, PRRC2A, CD8B, PTPN2, AP3M1, DCBLD1, TMOD1, PAFAH1B2, SLC22A2, CFHR5, SHROOM3, HBG1, SUMO1, FTO, GSDMB, TOX3, ITPA, CHD7, MYC, SPAST, DUSP4, MIA3, TSLP, ANK2, CLPTM1L, ADCY9, RAC2, TP63, ADH1B, PHACTR1, MINDY4, GPR137, IL18R1, ANGPTL3, MAPT, TCF7L2, SLC6A20, TRIB1, MTNR1B, KALRN, MRC1, KLK3, SYNE1, TCF19, CD247, TFCP2L1, CYBA, VLDLR, CTLA4, ZNF676, PTEN, FGFR3, BCL2L11, GPR158, HLA-DQA2, LRRN2, LTB, DPEP1, TACR1, SORT1, PDE4D, C3, RASIP1, ULK4, NR2F2, HCN4, IL13, LIPC, TANK, HLA-C, ETV5, MNAT1, SRP14, MBL2, CHRNA5, PON1, KLF5, NR3C2, EIF3E, APOA4, MICA, KITLG, POLR1H, AGPAT1, MUC2, SGSM2, CYP4F2, SEC31B, ORMDL3, CMIP, PRKCE, MYH11, CNTN5, DGKB, HLA-DRB1, ZC3HC1, IFI44L, ZBTB38, SKOR2, CABLES1, UFSP1, FADS1, ALDH2, ALG14, PRUNE1, TBC1D8B, APOC3, LEMD2, SELENBP1, FCGR2A, TYR, PDE7B, IKZF1, TNFSF15, FOXE1, MEPE, SLC19A2, FADS2, CLN3, TRIM4, CSDE1, SERPINA1, SALL1, SAMM50, TERT, RARB, OAS1, GGT1, RAET1L, ABCG2, MC1R, AFP, DENND1A, SOX9, TBX5, CPS1, ABHD16A, LMO1, WDR81, MMUT, LYPLAL1, TRIM31, CFB, MXRA7, PPP1R3B, FGF21, SURF2, HMGA2, CENPU, HSPA1L, KMT5B, MECOM, VGLL3, COL4A1, KCTD1, ADH7, F7, TARDBP, TSLIG3B, ZNF365, CDK5RAP2, MGLL, ACY3, MYB, HLA-DPA1, SUPV3L1, ERAP1, NOG, PVR, TRANK1, NUCKS1, OAS3, BUD13, ASCC1, C2CD4A, SLC45A2, BDNF, CDKN2A, RORC, HLA-DQA1, PDE10A, PSG1, TP53, LRRC32, H2BC11, SFTPD, MOB3B, SLC35F1, SLC30A10, SCARB1, THADA, DGKH, ADRB1, CDKN2B, CNNM2, NFE2L1, IKZF4, NFE2L3, CRHR1, UIMC1, RIN3, HK1
Column: oncotarget-08-85136-s003.xls-Sheet1-Unnamed_7
Caption: genes from our previous work [12], which merges GWAS cataolg and OMIM disease genes (**Supplementary Dataset 1**)

Genes (192): IL10, FGFR3, MYO9B, KLF8, MEF2C, ZC3H11B, AQP1, MLN, HLA-DPB1, GAK, GALNT2, CD58, UBE2L3, LYPLAL1, MYH11, DDC, VEGFA, BZW2, CAPN10, CTNND2, CFAP45, TYRO3, WDR72, SP110, KIF13B, IREB2, HLA-B, TCF21, SYT9, NDUFB8, LEKR1, TNFRSF19, CARMIL1, CBX1, FUT3, IMPA1, C3, C4A, TYRP1, KLK3, PPIP5K1, EPHB4, PDZRN4, DBH, PML, ORMDL3, HLA-DOA, STARD13, LIPC, ACSM2B, ABO, CHEK2, KIF1B, CAMK4, TLR1, ACAD10, FADS2, XPA, HBG1, CTLA4, BET1L, LIN28B, PPP1R3B, TLCD4, JMJD1C, FLI1, HLA-C, NISCH, FADS3, STXBP6, GRIN2B, SIRT3, IFNK, APOA4, ADH1B, HLA-DRA, NUMBL, RAB29, VWA8, CCHCR1, DIP2B, GPR174, CDT1, SYCP2L, CDKN2A, TAP2, VPS26A, LGR6, ANK3, TBC1D7, IFNL3, MYB, RAB3IL1, CBS, EXOC2, HFE, DKK1, BNIPL, SOX6, OASL, PTEN, RPS26, HBD, REL, TOX3, PARVB, HLA-G, MSRB3, PSMA6, PLEKHA7, NFKBIA, RNF39, SHBG, CPLX3, HSPA6, ACKR1, BDNF, SMARCB1, SPON1, TMEM129, TOX, SCARB1, AGMO, MAGEC2, TNF, MAMLD1, TNFRSF11A, EIF3C, FLG, UBQLN4, HMGA2, EHBP1, ALMS1, SDCCAG8, AUTS2, KCNN3, BMF, CENPO, CXCL12, FTO, POU5F1, C2CD4B, ANGPTL3, BCL3, PSMB4, STH, CYP3A43, GDF5, BACE2, IL33R, PSORS1C1, APOA1, SURF4, GPANK1, SLC30A6, ALPL, PLCL1, KALRN, HSD17B12, FGA, ATF6B, ZHX2, KLF12, IL2RA, ANGPTL4, DGKG, VKORC1, CDC123, CTC1, TBX2, LPP, ATP2C2, F7, TRIB1, IL33, ZNF365, IL6R, RSPO2, UCHL1, FOXA2, ZPR1, MYH6, CEP120, MICA, ATP11A, DPM3, HLA-DQB1, SHTN1, CDKN2B, SIK3, SUMO1, ADAMTS6
Column: oncotarget-08-85136-s003.xls-Sheet1-Unnamed_8
Caption: genes from our previous work [12], which merges GWAS cataolg and OMIM disease genes (**Supplementary Dataset 1**)

Genes (186): EXOC3L2, ADH1C, RIT1, GCKR, CDKN2A, COL11A2, ZNF644, TNFRSF13B, MYH11, CD9, CHL1, ADH1B, IFNL2, TIMELESS, DAGLA, CAPN3, SEC16B, TENT5A, MIA, SLC5A3, UBE3B, PLEKHH1, PRRC2A, UBASH3A, BCL2L11, FHL5, IL36R, NUDT12, PCSK1, HLA-DRA, CTLA4, HLA-B, VTA1, MIPEP, APOB, OAS3, CHRNA4, ACADL, REEP3, TYK2, VMP1, HLA-DQA1, CD80, MACROD2, WHR1, MICA, IL33R, MECOM, NPRL3, SLC10A5, PSMA6, FARP2, HBS1L, ITIH1, SPIRE1, APOA5, HLA-C, SKOR1, PPIC, ZCCHC2, DERL3, CNTN1, ADAMTS13, IKZF4, TARDBP, OCA2, NPR3, NLRC4, FIGN, SUMO1, SIX1, MMACHC, NBPF3, RWDD3, SLC45A3, TMEM135, GRB10, SLC30A8, ULK3, RBBP8, ITPKC, COL11A1, DGKH, PMVK, MAPT, NUPR1, ANGPTL8, PTGFR, EFNA1, NGFR, ACKR1, HLA-A, ZMAT4, TSPAN13, AIF1, IL10, LIPC, WNT8B, ERBB3, IGFBP5, TAP1, HLA-DQB1, SURF6, C3, NCBP1, GNL3, LPAR2, TEX14, ADCY3, HLA-DQA2, MLXIPL, TERT, HMGA2, ANK1, HDAC4, ZC3H11B, BTNL2, THEM4, GRM5, NLRP1, SP140, UBE2T, ADO, SLC41A1, RUNX3, ZNF512, NOD2, CACNA1C, ZXDA, SLCO1B1, SCARB1, PDE7B, TACC3, TP53, CA10, PHLDB1, PLPP3, KANSL1, TNFRSF11A, ALDOB, KALRN, NR5A2, SCN5A, UBE4B, FCER1A, ARL15, STAB1, ITM2A, PTEN, CA11, CAPN10, DGKQ, SCGN, CHRNB3, ZNF652, ADAM15, MTAP, PABPC5, POGZ, PML, CYP24A1, RUNX1, EHMT2, PDCD1, CDKN2B, AR, BRAP, VAX1, INSR, LRRC32, DCHS2, TMEM18, TFR2, KRAS, F10, CTHRC1, PSMD13, SNX11, SPATS1, UGT1A1, SMAD3, CERS2, SLC7A9, UMOD, TCF19, UCHL1
Column: oncotarget-08-85136-s003.xls-Sheet1-Unnamed_9
Caption: genes from our previous work [12], which merges GWAS cataolg and OMIM disease genes (**Supplementary Dataset 1**)

Genes (170): ZBTB10, NLRP1, MPP1, SIAE, SLC45A2, LTA, LPL, HLA-DQA2, ABO, MPHOSPH9, ITGAM, LIPC, DLEU7, FUT8, CETP, DGKD, NR3C2, PTEN, GCKR, C4B, RP1L1, ZNF644, ASH2L, ZFAND1, ACTA2, PYGL, ATM, LCE3D, PTPN11, PCSK1, ACE, IL10, CSMD1, ADH1B, TP53, COL4A1, IL18R1, PCDH15, KRAS, KCND3, MECOM, KALRN, MRPS6, PRRT1, NMBR, EHBP1, IBTK, TREM2, LARP6, NKAIN1, PLEKHG6, CDK6, SOX9, HLA-DRB1, BCAS3, STH, ACKR1, FN3K, PROZ, SLC17A3, SETDB1, UMOD, BOLL, CAPN10, TYR, CPEB4, CDH10, PDCD1, COL4A2, VEZT, SHROOM3, SLC17A1, PPM1G, FCGR2A, MSTO1, KLF14, CNN3, SIRT3, EDA2R, KIAA1755, SCD, ADAMTS13, POLR3K, ASPA, PAX5, DENND1B, DPP9, CHIC2, CNTNAP4, CELSR2, MSR1, GPATCH1, ADCY5, ARPC1A, FGF6, HLA-DQA1, SKAP1, FGB, MYB, CHRNA6, UNC5CL, PITX2, POU5F1, XPA, SCYL1, PSMB8, PALLD, SORT1, BSX, PGD, DNAJC27, CRIPTO3, NCR3, FOXE1, MED22, HLA-B, MC4R, PA2G4, KCNH2, ITPR3, SUMO1, SULF1, BRSK2, SPON1, ITGA4, LAMB4, FGFR3, BMAL1, ZXDB, PTPN7, UCHL1, DCP1B, VEGFA, AREG, HLA-DQB2, PNLIPRP2, FIG4, FCER1A, SOD1, FRMD5, LMAN2L, PCDH11X, CBX7, ELMO1, IRF4, CTLA4, CFDP1, SULT1A1, IFNGR1, MTMR3, TUBA3C, AUTS2, SEMA6A, ADAR, HS3ST3B1, MICB, RORB, VKORC1L1, PPM1E, IL12B, UBE3B, PKLR, HMGA2, ALDH2, DUSP23, APOA1, ARMS2, IFNL1, BEST1, IL38
Column: oncotarget-08-85136-s003.xls-Sheet1-Unnamed_10
Caption: genes from our previous work [12], which merges GWAS cataolg and OMIM disease genes (**Supplementary Dataset 1**)

Genes (149): SCARB1, KCNE2, ABHD3, PSMB9, OR10J1, HGFAC, RAD51C, BAIAP2L1, IL18RAP, UMOD, ACTA2, NCKAP5, NR3C2, ZEB2, TOMM40, HLA-DQB1, SULT1A2, EREG, STAT4, HLA-C, PRKCQ, CHRNA3, GCKR, ATXN2, TSLP, IL2RA, CD244, KIFAP3, RRAS2, WNT16, SPTLC3, UBE2E3, BCR, CAPN10, RNF114, WDR12, CXCR5, FGA, TMEM236, GSDMC, HLA-DQA2, PSORS1C1, PNPLA3, GABBR1, TMEM18, RIC8A, PDE3A, MMP3, MC1R, BRAP, TNFRSF1A, ABCA1, TRIB1, DNAH11, CD48, APP, MICB, PRIM1, BMP4, KRAS, TERT, WDR76, SNX16, NLRC4, NOS2, MTX1, OR8U8, KCNQ1, SLC16A9, NRCAM, LPGAT1, IFNGR1, F7, IL6ST, CDH9, CCDC121, SGSM2, BAK1, LTA, CCDC38, NOTCH4, PHGDH, CCDC141, VWF, FIG4, HLA-DQA1, TMPRSS6, NRBP1, MSR1, PYROXD2, ACKR1, TCF7L2, PCSK1, APOE, MSMB, GNPDA2, PTPRF, MADD, ITPKC, ADH1C, MYO9B, PSG1, UIMC1, OR10J5, BIN1, LDLR, CKS1B, NFIA, CASTOR1, PIK3CG, RAD51AP1, LRP1, ASIP, G6PC2, POMC, SIX1, LHCGR, PRIMPOL, IL33R, BDNF, HHIP, ATP6AP2, TAP2, CYP26A1, PFKP, CHEK2, AJUBA, CSTA, TMEM39A, SNRNP40, CILP2, FAM3B, PLA2R1, SPRED2, VKORC1L1, FH, PLCL1, C4B, TP53, ABO, ZFHX3, PAX5, PLAU, SLC6A13, PLCE1, PCDH11Y, CCDC85A, GATA2, CLEC16A
Column: oncotarget-08-85136-s003.xls-Sheet1-Unnamed_11
Caption: genes from our previous work [12], which merges GWAS cataolg and OMIM disease genes (**Supplementary Dataset 1**)

Genes (147): IFNGR1, AK3, FLG, OR10J1, SH2B3, PKD2L1, ANKRD55, CPS1, TBX21, ZCCHC17, MSMB, FBXL19, BCR, ASCC1, CETP, MPG, ATP6AP2, CNTNAP2, PDE3A, NLRP1, IP6K3, TBKBP1, TP63, GTF2A1L, NLRC4, UBAC2, ACADS, ULK4, JADE2, G6PD, PICALM, NCAN, PALLD, MMP12, HLA-DPA1, CDKAL1, ADRA2A, SYT10, EPS15L1, NXN, CHRM3, PAX5, MMP3, OR10J5, UMOD, DDX6, PSMA1, NAALAD2, FGFR4, STAT3, UGT2B15, PTPN11, EPGN, LPL, IL18R1, DNMT3A, KCNE1, VAV3, PRIMPOL, C4B, ABCB11, CR1, ZNF536, ARNT, TLR2, ACTA1, ACKR1, NFKB1, OPCML, IRF8, BICC1, FCRL3, ADH4, MRC1, LBH, UGT1A1, HLA-DQA2, CDK17, SH2B1, FGF23, G6PC2, CD244, CERS4, IFT172, ARL15, FTH1, NR3C2, DCST1, MMP16, ZMIZ1, IGF1, ALDH2, PLEKHA1, WNT3, HLA-C, SLAMF1, DLEU7, FGF7, NCR3, SAMM50, CTLA4, PROCR, SLC22A11, PHACTR1, LRPAP1, DMRT2, MYO9B, ERCC2, CLPTM1L, KCNMA1, JMJD1C, ATG16L1, PBX2, FGB, HLA-F, ADH1C, ZPR1, IL6, DCLK1, CYP26A1, ZBTB12, SEC16B, MLLT10, TNFRSF11B, PTPN22, SIX6, CIMAP1A, TGFBR2, BMP4, PTPRF, SLC45A2, WDR5B, KRTCAP3, FMR1, CUBN, FH, TDRD3, FTO, ZNF746, COL4A4, FADS1, GBA1, TP53, F13A1, GCKR, GIPR, GPR39
Column: oncotarget-08-85136-s003.xls-Sheet1-Unnamed_12
Caption: genes from our previous work [12], which merges GWAS cataolg and OMIM disease genes (**Supplementary Dataset 1**)

Genes (156): GPSM3, TERT, PDCD1, FIG4, KRAS, FH, HNF1A, CDKAL1, RIT2, ATP6V0A2, FLG, SARS2, APP, SQSTM1, ITGA3, STXBP5, ICOS, VGLL3, ZNF285, PSMD9, PAX8, HCN4, TGFB2, DUXA, APOC1, GRIA4, NLRP1, ABCG2, ATP2A1, BTBD16, SLC22A3, SOX6, FNDC4, BHMT, NEBL, RANBP3L, CALR3, PKD2L1, LEMD2, GSDMA, MC1R, TGFB1, SERPINE1, POLG, HLA-DPB1, NLRC4, COL4A2, QPCTL, DLEC1, ELAC2, ATG7, PRDM11, RAB14, ABCA1, IL10RB, CDKN2A, TENM4, B3GNT2, ITLN1, NOTCH4, IL18RAP, ASTN2, CCR3, CNTNAP2, PTPRC, TPCN2, ZFP36L2, FGG, TRAF3IP2, ACKR1, KIR3DL1, CFB, SETDB1, HLA-DRB1, CD244, IGF2BP1, IL6, AGAP2, NME4, FADS1, ZNF512, BMP4, AREG, FRMD4A, SLC12A7, C4A, IL38, BCR, CXCR5, RAD50, CD28, FADS2, MTMR11, ATG16L1, KPNA1, KCNMA1, SLC22A12, NSD1, FXR2, ATP6AP2, NRBF2, LRPAP1, MPDZ, BAG6, LRP12, BCAS3, PRSS53, TLR2, GABRA2, F13A1, NBPF3, RAB3IL1, ST6GAL1, ADH6, FAS, TRIM37, PHLDB1, CLCN5, HEMGN, MYO9B, SH2B3, WDR12, PTPRF, DISC1, UMOD, FABP3, WDR27, RPS11, DGKH, IL23R, ARMC2, FMR1NB, TLE4, NAT2, INCENP, ADAMTS8, ZNF184, SCGB1C1, MYO1B, ILKAP, SLCO1B3-SLCO1B7, RNF186, MMP3, TMEM236, BDNF, DCST2, TBX21, CRADD, PALB2, PCSK1, ERCC8, DPP6, ANXA11, ERG, IFT172, PSRC1
Column: oncotarget-08-85136-s003.xls-Sheet1-Unnamed_13
Caption: genes from our previous work [12], which merges GWAS cataolg and OMIM disease genes (**Supplementary Dataset 1**)

Genes (135): DECR1, WRN, OLFML2B, ADH1B, SAT2, CYP27B1, KCNJ2, ORMDL3, PALB2, EXOC2, ITGA3, NLRP1, GCKR, CTLA4, NR4A2, TNFRSF1A, ATXN2, MECOM, IL6, PRELID1, TLR1, MYO16, LRP5, CCR2, ELAC2, FADS3, ALDH3A1, CTHRC1, FADS2, HLA-DQA1, SLCO1A2, HLA-C, TFAP2B, PSCA, APP, DPM3, CD244, AMZ1, TNIP1, HCAR2, IL1RN, NR1H3, MLN, ADCY3, MRC1, BCR, ACKR1, MYLK, ESR1, MUC1, IL10RB, LRP1, NLRC4, ZC3H11B, NAT8, CERS2, OTUD3, RDH5, MSH5, UMOD, DLC1, CFHR3, CCDC68, PDCD1, SKA2, F13A1, ATG16L1, IL12RB2, PCSK1, CD28, FTO, HTR2A, PTGER2, KCNH7, TMEM150B, GCK, ABO, SERPINE1, WHR1, ELN, ZNF264, MMP1, MEF2C, TREH, CASR, HLA-DRB1, TARDBP, MCCC1, ATP10A, FUT2, CADM3, CRY2, PRKN, STAT4, BAK1, ATP6AP2, ZFPM2, CLCN5, INHBB, FIG4, ITGA4, B9D2, APOE, NFIA, HHEX, ALPL, PPP1R3B, RECK, SYT7, RB1, C4A, LIPC, SLC17A4, LRPAP1, GNB4, KIR3DL1, PTPRC, POMC, CD36, SERINC2, FCGRT, NDST3, TRAF3IP2, PSMA6, HBS1L, TSC1, SCN3B, RET, MYO6, MTDH, TNFAIP3, BMP4, LDLR, BMPR2, BHMT2
Column: oncotarget-08-85136-s003.xls-Sheet1-Unnamed_14
Caption: genes from our previous work [12], which merges GWAS cataolg and OMIM disease genes (**Supplementary Dataset 1**)

Genes (128): PECR, CASR, SERPINE1, IL10, KIR3DL1, IFI16, LRPAP1, PHEX, ATP6AP2, KCNJ16, IL6, AHI1, LPAR1, TMPRSS6, MTNR1B, CD164, ACOXL, CAV1, PALB2, NLRC4, APOA1, EFNA1, LPA, ANXA9, HLA-DQB1, BMPR2, TREH, FADS3, CDKN2A, BMP4, ESR1, GCKR, TRAF3IP2, RENBP, TGFBR2, FADS1, G6PC3, MIPEP, SLC17A3, PHF10, HLA-DRB1, RHOH, EFHD1, CETP, F11R, SLC2A2, CNNM2, TRA2B, PTHLH, PSMG1, OR10A3, CCNE1, RCBTB1, CERKL, DUSP10, FLRT2, NOD2, IDE, CLPTM1L, WHRN, CNTNAP2, PCSK9, GRAMD1B, COPZ1, RAD51B, PCCA, HLA-DQA2, EWSR1, IFNAR2, UMOD, TLR6, NLRP11, PLA2G2E, RNASET2, SPATA9, IRAK3, LIPC, CCR1, BGLAP, C4A, CRP, CLMN, RET, TNFRSF1A, CPQ, MAD1L1, MYB, FLT3, STAT4, LAMP3, SQSTM1, DLG2, INSR, RAP1GAP, ELAC2, SLC14A2, ABCB1, SMAD6, TNFSF11, HORMAD2, TNIP1, MIX23, NLRP1, CD36, IL1R1, LCORL, ITGA3, GOSR2, SLC6A12, FANCA, FIG4, LMNA, TET3, MXD3, MSR1, HFE, ATP1B2, PRKN, MC4R, DNAJC27, DNAH10, POMC, FNDC4, CLU, CFHR1, TACC3, SCGB2A1, THADA
Column: oncotarget-08-85136-s003.xls-Sheet1-Unnamed_15
Caption: genes from our previous work [12], which merges GWAS cataolg and OMIM disease genes (**Supplementary Dataset 1**)

Genes (132): CFHR4, OPTN, HGF, ADCY3, HLA-DRB1, TNFRSF14, HLA-DQB1, CDC123, ZIC2, BRAP, RCBTB1, NR0B2, NLRP10, ZFAT, GNPDA2, PRKN, CLEC16A, CETP, IL1R2, TARDBP, ALMS1, PADI4, AKT1, IRAK3, TNFRSF11A, REN, DGUOK, USF1, CHRM2, TLR10, IRS1, KCTD15, BRCA1, BMPR2, EWSR1, NLRP1, FOXL1, CHRNA9, MYLK, MUC1, MSR1, SKIDA1, SCGB1D1, NOD2, HLA-DQB2, TSC2, KIR3DL1, LMAN2, ADRB1, CAV2, APOA5, MSX1, MFN2, IFNL3, TRAF3IP2, PDE4D, PAQR6, SCARB2, TSC1, FCRL6, SERPINA1, RFWD3, FADS2, NT5C2, IL13, RNASEL, APOC3, ABO, PSMA4, ETV5, RASGEF1A, HBB, HR, TNFRSF1A, ABCA7, ABCB1, TMPRSS2, MTMR3, ESR1, RXRA, SPTA1, BABAM1, SCO2, CFHR2, CCR2, GATA2, RHOT2, MCL1, MCM8, CD163, IGF1R, MC4R, ITGA3, INHBC, ELOVL2, NLRC4, CASR, HBS1L, PITX1, FRMD5, PCDH7, SLC29A3, RET, CITED2, LIPH, HLA-DQA2, CNTNAP2, CLCN5, GLIS3, CD247, HRAS, SLC6A13, DENND1A, HHIP, DYNLT2, MAFB, CDKN2A, CBX6, RPLP1, CEP43, CD36, ARHGAP4, TBC1D23, GLI2, TRPM7, RNF11, ANKRD55, EFNA3, PCSK7, KCNE2, BCR, BACH2
Column: oncotarget-08-85136-s003.xls-Sheet1-Unnamed_16
Caption: genes from our previous work [12], which merges GWAS cataolg and OMIM disease genes (**Supplementary Dataset 1**)

Genes (129): DNAJC1, EDA, ITPK1, TXN, GPLD1, MYB, LGR4, BATF, HLA-DRB1, MEF2A, PEX2, CDKN2A, AHNAK, GCLC, TNFAIP3, FEN1, ADAM10, GJD2, C1QTNF9B, CNTNAP2, NR0B2, ESR1, KIR3DL1, KIR3DS1, IL6R, FILIP1L, LDLR, IRF8, MSX1, CCR6, TNFRSF1A, MUC21, PRKN, CSMD1, MMP15, ADAMTS7, LIPC, REN, TNFRSF11A, LIF, GSDMC, CDKAL1, ARID5B, PDE4D, GNAS, SMG5, APOA4, ADAM17, PEX14, IL2RA, ORM1, BRSK1, CLCN5, SLAMF7, MMEL1, MAPT, COL5A1, CD80, PSORS1C1, FTO, CCRL2, RGS14, CMIP, MMP16, ARHGEF10L, KCNQ1, PRKG1, SMAD6, F13B, CASR, IL10, NOD2, LIPI, GLG1, TRPM7, SYT11, SMAD9, HFE, NKX2-5, APOBEC3A, SLC2A2, IRAK3, BCR, GGT1, ADGRG6, SLC18A1, MECP2, ST3GAL4, NTF4, GLB1, CHRNA5, OPTN, PROX1, BRCA1, UMOD, MYO18B, IL38, CHST8, DNM3, MACROD2, EFNA4, CDH23, IFNL3, NAA25, CCND2, CDKN2C, MTHFR, KLF12, TFDP2, PKD2, TAB1, CTSK, LMF1, TGFBR2, EDC4, INHBE, CIITA, SCO2, ABCF2, POMC, HLA-DOA, NTRK1, MS4A6A, TRAF3IP2, FIG4, FER, CACNA1G, FADS2, OR2H1
Column: oncotarget-08-85136-s003.xls-Sheet1-Unnamed_17
Caption: genes from our previous work [12], which merges GWAS cataolg and OMIM disease genes (**Supplementary Dataset 1**)

Genes (121): NTRK1, IL10, IL12RB2, CCDC80, KL, PPP4R3B, TNFRSF1A, DLEC1, HK1, NTF4, TMPRSS6, ADGRD1, NPPB, TRPM7, TMEM150B, IL23A, CHRNB4, CASR, PTPN22, TAS2R16, HFE, LCN12, PIGU, SCARB1, LPL, PKD1, HPR, PSEN2, ACKR1, OSM, PRKG1, ATG5, JAZF1, MS4A4E, CYRIB, IFNG, HBB, ADAMTSL3, SERPINA1, ACMSD, TNFRSF11A, CCR3, OPTN, SMARCD3, GALNT2, GCLC, GGT1, APOA5, TRAF3IP2, JMJD1C, PRSS1, TGFBR2, MSX1, SHANK2, ACTA2, SMAD7, WDR90, ARHGAP30, PPARG, MAPT, UMOD, CDK4, FIG4, NR0B2, NRG1, ATP1A2, ASPM, ATG16L1, BCAS3, ITGA9, SCGB2A2, ALOX5, PCSK1, SCO2, ADAM17, ARID5B, XPNPEP3, WNT7B, MEF2A, RASGRF1, SLC14A1, RREB1, CCHCR1, C2CD4B, FLAD1, FADS3, HR, COBLL1, ZNF827, FAM114A1, RNASEL, TMCC2, CIITA, NOD2, RAD51B, KIR3DL1, SLC34A1, HLA-DRB1, CTCFL, BRCA1, HNF1B, MLKL, NRXN3, PDE4D, KNG1, IL1RN, BCR, LRIG1, MRTFB, FAF1, SMAD9, CHI3L1, COL8A1, LIPI, CCR5, PLCH2, RAI1, GNG11, HERPUD1, UNC5B, TMEM79
Column: oncotarget-08-85136-s003.xls-Sheet1-Unnamed_18
Caption: genes from our previous work [12], which merges GWAS cataolg and OMIM disease genes (**Supplementary Dataset 1**)

Genes (109): ACACA, PMFBP1, NEGR1, ARL15, ENOX1, GCKR, OPTN, MUTYH, TRPM7, HPGDS, ATP2B1, PTGDS, TOMM40, SCARB1, BCR, RTKN2, MYO1D, STAT2, ADAM17, SLC4A7, B3GNT7, MAPT, NFKBIL1, NOD2, ADRB2, TNFRSF11A, PRR7, TRIM46, DLC1, BPTF, IFNGR1, REN, PRRT1, PDXDC1, BCL2, FCGR2A, KBTBD8, PPARG, CRTC1, MYC, IL12A, SLC17A2, CDH6, P3H2, IFIH1, XPNPEP3, ATG16L1, HAO1, HR, TAS2R16, SMNDC1, GRK6, ESR1, INTS10, PDE4D, DNMT1, FAM3A, HMOX1, DLL1, ASCC1, FEN1, HLA-B, IL10, SLC30A8, RFTN2, LIPC, LAMA2, GCLM, PTPN11, KCNN3, TNFRSF1A, CASR, E2F1, KCNJ11, LRP6, IFNG, CR1, KMT5C, CPS1, PEMT, IGFBP3, LPP, BCL2L15, CHI3L1, KLF9, ABCA7, MBIP, SHANK2, CNTRL, ATP1A2, ATM, PRKG1, LEPR, LIPI, TGM6, ZBTB41, TGFBR2, TRAF3IP2, CDK2, CCR5, APOE, BRCA1, ZKSCAN3, STK39, KIF21B, MTNR1B, HLA-DRB1, CDK4, CDON
Column: oncotarget-08-85136-s003.xls-Sheet1-Unnamed_19
Caption: genes from our previous work [12], which merges GWAS cataolg and OMIM disease genes (**Supplementary Dataset 1**)

Paper: PMC5689599 (part 1 of 4)
